Paper: PMC9929328
Gene lists read by software from the paper's tables and supplementary files (Rummagene). Names were converted to human gene symbols, whatever the organism studied; row order is not kept.

Column: 41467_2023_36446_MOESM4_ESM.xlsx-Sample_1-Gene_ID; 41467_2023_36446_MOESM4_ESM.xlsx-Sample_2-Gene_ID
Caption: Consistent with our initial design of the VKD apoptotic reporter cell line (Fig. **1**)  Supplementary Data 1
Genes (27): VPS37D IFNA8 TRADD IFI27L2 PHACTR1 OSGIN1 CFLAR FADD BEST2 FAF1 RNF122 FAS DAPK3 PCDHB13 NUPR1 GPRASP3 ARL11 PTPN13 TCF25 RIPK1 PIDD1 CASP10 ALKBH7 MICU1 CASP3 BIRC5 CASP8

Column: 41467_2023_36446_MOESM5_ESM.xlsx-Final_list-Unnamed_1; 41467_2023_36446_MOESM5_ESM.xlsx-Final_list-Unnamed_10
Caption: pathway (8 of the 10 proteins in the STRING Protein-Protein Interaction Networks) (Supplementary Fig. **2**)  Supplementary Data 2
Genes (5): SDHA MS4A10 AIFM2 GLYR1 DHRS1

Column: 41467_2023_36446_MOESM5_ESM.xlsx-Selected-Unnamed_1; 41467_2023_36446_MOESM5_ESM.xlsx-Selected-Unnamed_10
Caption: pathway (8 of the 10 proteins in the STRING Protein-Protein Interaction Networks) (Supplementary Fig. **2**)  Supplementary Data 2
Genes (9): MOXD1 DHRS1 MS4A10 AIFM2 GLYR1 SDHA ALDH16A1 RDH12 GGCX
